Source: Rummagene, which extracts columns of genes from supplementary tables. Genes are given as human symbols even where the study used another organism, and not in the table's order.

Genes (19): DLK2, TEAD1, PTPN11, CDH4, ULK1, NOC2L, DNAJC10, GNAL, NCOA2, AK7, MCAM, BTRC, NFATC2, ERLIN2, MCPH1, USP36, SRPK2, SAFB2, MEIS3
Column: Table_10.docx-0-Gene
Caption: the genes found to be epigenetically dysregulated in this study is further summarized. In **Supplementary Table S10**  Click here for additional data file

Paper: PMC9114890
